Paper: PMC9614582
Source: Rummagene, which extracts columns of genes from supplementary tables. Genes are given as human symbols even where the study used another organism, and not in the table's order.

Column: jamanetwopen-e2238880-s002.xlsx-S15_MaxAlc_MTAG_with_PAU-Unnamed_5; jamanetwopen-e2238880-s002.xlsx-S17_MaxAlc_MTAG_PAU_Comparison-Unnamed_6
Caption: eTable 1. MaxAlc MVP Participant Demographics TableeTable 2. MaxAlc European-Ancestry Gene Based ResultseTable 3. MaxAlc European-Ancestry Gene Set ResultseTable 4. MaxAlc European-Ancestry Tissue Enrichment ResultseTable 5. MaxAlc African-Ancestry Gene Based ResultseTable 6. MaxAlc African-Ancestry Gene Set ResultseTable 7. MaxAlc African-Ancestry Tissue Enrichment ResultseTable 8. MaxAlc Alcohol Trait Genetic Correlation ResultseTable 9. MaxAlc Alcohol Psychiatric Trait Genetic Correlation ResultseTable 10. Genomic-SEM Exploratory Factor Analysis (EFA) ResultseTable 11. Genomic-SEM Confirmatory Factor Analysis (CFA) ResultseTable 12. Mendelian Randomization (MR) MaxAlc Liver Enzyme Genetic Correlation ResultseTable 13. Mendelian Randomization (MR) ResultseTable 14. Mendelian Randomization Robust Adjusted Profile Score (MR-RAPs) ResultseTable 15. MaxAlc Multi-trait Analysis of GWAS Results (with Problematic Alcohol Use)eTable 16. Problematic Alcohol Use Multitrait Analysis of GWAS Results (with MaxAlc)eTable 17. MaxAlc and Problematic Alcohol Use Multitrait Analysis of GWAS Results Comparison  Click here for additional data file
Genes (21): ACSS3 ADH1B ARID4A CNOT4 CYP20A1 DPP6 DRD2 FAM114A2 FTO GCKR HS6ST3 IZUMO1 KLB MAPT MLXIPL PDE4B SLC39A8 SMIM26 TEF THSD7B XPO7

Column: jamanetwopen-e2238880-s002.xlsx-S16_PAU_MTAG_with_MaxAlc-Unnamed_5
Genes (27): ACSS3 ADH1B ARID4A CADM2 CNOT4 CYP20A1 DPP6 DRD2 EP300 FAM114A2 FTO GABRA4 GCKR HS6ST3 KLB MAPT MLXIPL PDE4B PPP1R13B RASIP1 SEC23B SLC39A8 SLC4A8 SORL1 SPI1 THSD7B TXNL4B
